Paper: PMC11381831
Gene lists read by software from the paper's tables and supplementary files (Rummagene). Names were converted to human gene symbols, whatever the organism studied; row order is not kept.

Column: main.nxml-Table_1-Gene
Genes (8): ACP5 CCL2 CCL5 HMBS IL10 IL4 IL6 TNFRSF11B

Column: main.nxml-Table_1-Ensemble_Gene_ID
Genes (10): ACP5 CCL2 CSF1 DCSTAMP HMBS IL10 IL1B IL4 IL6 TNFRSF11B
